Source: Rummagene, which extracts columns of genes from supplementary tables. Genes are given as human symbols even where the study used another organism, and not in the table's order.

Genes (12): F2, F7, F8, F10, F9, ATP5PF, CD1A, CD1C, F3, CD1D, GPR17, F5
Column: pntd.0004308.s003.doc-0-Primer_Name
Caption: F1/R1 primer pair and the control transcript for α-tubulin using the F2/R2 primer pair (**S1 Table**)  List of primers used in this study.(DOC)  Click here for additional data file

Paper: PMC4777552
